Gene lists read by software from the paper's tables and supplementary files (Rummagene). Names were converted to human gene symbols, whatever the organism studied; row order is not kept.

Genes (14): IL6, IL17A, IL21, IL2, IL1A, IL18, IL5, IL33, IFNG, IL15, TNF, OSM, IL1B, IFNB1
Column: v1.xml-Table_1-UpStream_Regulator

Paper: PMC13708548
